Paper: PMC11749665 (part 6 of 8)
Source: Rummagene, which extracts columns of genes from supplementary tables. Genes are given as human symbols even where the study used another organism, and not in the table's order.

Column: lnac037_suppl_Supplementary_Table_S3.xlsx-scMarker-Fibroblast_HSPA1A_high
Genes (1940): A2M, A4GALT, AASS, ABCA6, ABCA8, ABCA9, ABHD12, ABHD14A, ABHD2, ABHD5, ABI1, ABI3BP, ABL1, ABL2, ABLIM1, ACAA1, ACE, ACKR1, ACKR3, ACP5, ACSS3, ACTG1, ACVRL1, ACYP1, ADA, ADAM15, ADAM17, ADAM33, ADAM9, ADAMTS1, ADAMTS4, ADAMTS5, ADAMTSL1, ADAMTSL4, ADCY3, ADD1, ADD3, ADGRA2, ADGRD1, ADH1B, ADI1, ADM, ADRM1, AEBP1, AFAP1L1, AFF4, AGAP1, AGR2, AGTR1, AGTRAP, AHCYL1, AHI1, AHNAK, AHR, AHSA1, AIF1L, AIP, AK3, AKAP13, AKAP8, AKAP9, AKIRIN1, AKR1C1, AKR1C2, AKR1C3, AKR7A2, AKT1S1, AKT2, ALDH1A1, ALDH1A3, ALDH2, ALDOA, ALKBH5, AMD1, AMMECR1L, ANG, ANGPTL2, ANGPTL4, ANK2, ANKRD10, ANKRD12, ANKRD17, ANKRD35, ANKRD37, ANP32E, ANTXR2, ANXA1, ANXA11, ANXA2, ANXA4, ANXA7, AOC3, AOX1, AP3D1, APCDD1, APH1B, APLP2, APOL1, APOL3, APOL6, APP, AQP3, ARAP1, ARC, AREG, ARF3, ARF4, ARF6, ARG2, ARGLU1, ARHGAP1, ARHGAP10, ARHGAP29, ARHGDIA, ARHGEF10L, ARID4A, ARID4B, ARID5A, ARID5B, ARIH1, ARIH2, ARL13B, ARL2, ARL4C, ARL4D, ARL5B, ARL6IP1, ARL6IP5, ARMCX1, ARSA, ASAH1, ASAP2, ASMTL, ASPA, ASPH, ASXL1, ATF3, ATF4, ATF5, ATG101, ATG3, ATP10D, ATP1A1, ATP2A2, ATP6AP2, ATP6V0D1, ATP6V1B2, ATP8B2, ATRAID, ATXN2L, AUP1, AUTS2, AVPI1, AXL, AZGP1, AZI2, AZIN1, B2M, B4GALT1, BAD, BAG1, BAG3, BAIAP2, BAZ1A, BAZ1B, BBLN, BBX, BCAS2, BCAT1, BCL2L11, BCL2L13, BCL3, BCL7B, BCLAF1, BDH2, BDKRB1, BECN1, BEST1, BHLHE40, BHMT2, BIN1, BLOC1S1, BLOC1S6, BLVRB, BMERB1, BMP4, BMP8B, BOD1L1, BPGM, BPIFB1, BPIFB2, BPTF, BRD2, BRD4, BRI3, BST1, BTBD2, BTG1, BTG2, BTG3, C11orf96, C14orf132, C15orf61, C16orf89, C17orf58, C19orf12, C1GALT1C1, C1QTNF3, C1QTNF7, C1R, C1S, C1orf21, C2, C3, C6orf62, CA12, CA5B, CAB39L, CADM3, CALCOCO2, CALHM2, CALM1, CALML3, CAMLG, CAMSAP2, CAPN1, CAPNS1, CAPZB, CASP1, CASP4, CAST, CAVIN1, CAVIN3, CBLB, CBR1, CBR3, CBX4, CBX7, CCAR1, CCDC186, CCDC47, CCDC51, CCDC59, CCDC69, CCDC71L, CCDC80, CCL11, CCL13, CCL2, CCL26, CCN1, CCN2, CCN5, CCNDBP1, CCNG2, CCNI, CCNL1, CCNY, CCPG1, CCS, CCZ1B, CD14, CD151, CD24, CD248, CD302, CD34, CD40, CD44, CD55, CD63, CD70, CD74, CD79A, CD81, CD82, CD9, CD99, CDC42BPB, CDC42EP2, CDC42EP4, CDC5L, CDIPT, CDK5RAP3, CDKN1A, CDKN1B, CDKN1C, CDKN2AIP, CDKN2B, CDKN2C, CDV3, CEBPB, CEBPD, CELF2, CERCAM, CERS2, CFAP20, CFD, CFH, CH25H, CHD1, CHD2, CHIC2, CHKA, CHMP1B, CHMP2B, CHMP4B, CHORDC1, CHP1, CHPT1, CHRDL1, CHST12, CIB1, CILP, CIMAP1B, CIRBP, CITED2, CIZ1, CKB, CKS2, CLASRP, CLDN4, CLEC11A, CLEC2B, CLEC3B, CLIC2, CLIC6, CLIP1, CLIP4, CLK1, CLMP, CLN5, CLPTM1, CLSTN1, CLTA, CLTB, CLU, CMKLR2, CMTM3, CNN1, CNOT12, CNPPD1, CNTN1, CNTN4, COL12A1, COL14A1, COL17A1, COL18A1, COL6A1, COL6A2, COL8A1, COMT, COPS2, COQ10B, COX7A1, CP, CPA3, CPEB1, CPEB2, CPM, CPNE1, CPNE8, CPQ, CPVL, CRAT, CREB5, CREBL2, CREBRF, CREG1, CRISP3, CRISPLD2, CRK, CRLF1, CRTAP, CRYAB, CRYBG3, CSF1, CSGALNACT1, CSNK1D, CSRNP1, CST3, CSTA, CTDSP1, CTR9, CTSA, CTSB, CTSD, CTSF, CTSH, CTSK, CTSL, CTSO, CTSS, CUL3, CUTC, CXCL1, CXCL12, CXCR4, CYB5A, CYB5D2, CYB5R3, CYBRD1, CYCS, CYGB, CYP1B1, CYP27A1, CYP4B1, CYP4V2, DAAM1, DAB2, DACT1, DALRD3, DAZAP2, DBN1, DCLK1, DCN, DCP1A, DCTN2, DCUN1D3, DDAH2, DDB2, DDIT3, DDIT4, DDR2, DDX17, DDX21, DDX24, DDX39A, DDX3X, DDX3Y, DDX5, DEDD2, DEFB1, DEK, DENND4A, DENND6A, DEPP1, DERL1, DHX36, DIAPH1, DIAPH2, DIPK2A, DIS3, DIXDC1, DKK3, DLC1, DLGAP4, DLL1, DLST, DNAJA1, DNAJA4, DNAJB1, DNAJB4, DNAJB6, DNAJC1, DNAJC4, DNAJC8, DNASE2, DNM1, DNTTIP2, DOCK4, DPP7, DPT, DPYD, DPYSL2, DPYSL3, DRAM1, DSG3, DST, DSTYK, DTD1, DUSP1, DUSP10, DUSP22, DUSP4, DUSP5, DUSP6, DYNC1LI1, DYNLL2, DYRK3, EBF1, ECE1, ECHDC2, ECM1, ECSIT, EDIL3, EEF1D, EEF2, EEIG1, EFEMP1, EFEMP2, EFHD2, EGFR, EGLN2, EGR1, EGR2, EGR3, EHD1, EHD4, EID1, EIF1, EIF1AX, EIF1B, EIF3G, EIF3J, EIF4A3, EIF4E, EIF4EBP2, EIF4G1, EIF5, ELF1, ELF2, ELF3, ELL, ELL2, ELN, ELOC, ELOVL5, EMC7, EMD, EML1, EMP1, EMP2, EMP3, ENG, ENPP6, ENTPD1, EPB41L2, EPC1, EPHX1, EPN1, EPS15, ERAP2, EREG, ERF, ERGIC1, ERICH1, ERO1B, ERP29, ERRFI1, ESYT2, ETF1, ETS2, ETV3, EVC2, EWSR1, EZR, F10, F11R, F3, FABP3, FAIM2, FAM107A, FAM114A1, FAM120AOS, FAM13A, FAM177B, FAM180A, FAM3A, FAM3D, FAM43A, FAM53C, FAXDC2, FBLN1, FBLN2, FBLN5, FBN1, FBRS, FBXL3, FBXO11, FBXO30, FBXO33, FBXO42, FBXO7, FCGRT, FDCSP, FEM1C, FERMT2, FEZ1, FGF13, FGF2, FGF7, FGFBP1, FGFR1, FGL2, FHL1, FILIP1, FILIP1L, FKBP4, FKBP5, FKBP8, FKBP9, FLCN, FLII, FLOT1, FLVCR1, FMC1, FMNL1, FN1, FNBP4, FNIP1, FOLR1, FOS, FOSB, FOSL1, FOSL2, FOXC1, FOXF1, FOXF2, FOXN3, FOXO1, FOXO3, FOXP1, FOXP2, FOXQ1, FSCN1, FST, FSTL1, FTH1, FTL, FUCA2, FUS, FXYD3, FXYD6, FYCO1, FYN, FYRD1, FZD1, G0S2, G6PD, GAA, GABARAPL1, GADD45A, GADD45B, GADD45G, GALNT10, GALNT12, GALNT15, GAS6, GAS7, GASK1A, GASK1B, GATAD1, GBP2, GCH1, GCLM, GDF15, GEM, GFPT2, GFRA1, GGNBP2, GGT7, GINM1, GLA, GLB1, GLG1, GLI3, GLMP, GLRX, GLS, GLT8D2, GLTP, GLUD1, GLUL, GNA12, GNA13, GNAI2, GNAI3, GNB2, GNG11, GNPNAT1, GNPTG, GNS, GOLM2, GOLPH3, GPC6, GPNMB, GPR108, GPR153, GPR183, GPRC5A, GPRC5B, GPX1, GPX3, GPX4, GREM1, GREM2, GRINA, GRK5, GRN, GRPEL1, GSDMD, GSK3A, GSN, GSTM5, GTF2B, GTF2H1, GTPBP1, GUK1, GULP1, GUSB, GYPC, H1-10, H2AC25, H2AJ, H2AX, H2AZ1, H3-3B, HAPLN1, HAPSTR1, HAS1, HAS2, HBEGF, HBP1, HDAC7, HDLBP, HEBP1, HECA, HERPUD1, HES1, HEXA, HEXB, HEXIM1, HFE, HGSNAT, HIF1A, HIGD1A, HINT2, HIPK3, HIVEP1, HIVEP2, HLA-A, HLA-B, HLA-C, HLA-DPA1, HLA-DPB1, HLA-DQB1, HLA-DRA, HLA-DRB1, HLA-E, HLA-F, HMCN2, HMGA1, HMOX1, HNRNPA0, HNRNPA2B1, HNRNPAB, HNRNPF, HNRNPH1, HNRNPH3, HNRNPU, HNRNPUL1, HP1BP3, HRH1, HSD11B1, HSD17B11, HSD17B14, HSD3B7, HSF1, HSF4, HSP90AA1, HSP90AB1, HSPA14, HSPA1A, HSPA1B, HSPA2, HSPA4, HSPA6, HSPA8, HSPA9, HSPB1, HSPB2, HSPB6, HSPB8, HSPD1, HSPE1, HSPG2, HSPH1, HTRA1, HTRA3, HYCC1, HYI, ICAM1, ICAM4, ID1, ID2, ID3, IDI1, IDS, IER2, IER3, IER5, IER5L, IFI16, IFI27L2, IFI35, IFI6, IFRD1, IFT57, IGBP1, IGDCC4, IGFBP4, IGFBP5, IGFBP6, IGSF10, IGSF8, IKZF5, IL10RB, IL13RA1, IL15RA, IL16, IL18, IL1R1, IL32, IL33, IL6ST, IMPA2, ING1, INPP1, INSIG1, INTS6, IPMK, IRF1, IRF2BP2, IRF3, IRF8, IRS2, ISCU, ISG20L2, ISLR, ITGA11, ITGA5, ITGB1BP1, ITGB5, ITGBL1, ITIH5, ITM2A, ITM2B, ITPKC, ITPR1, IVNS1ABP, JADE1, JADE2, JAM2, JAM3, JCHAIN, JDP2, JMJD1C, JMJD6, JOSD1, JOSD2, JTB, JUN, JUNB, JUND, JUP, KAT2B, KAT6B, KATNA1, KCMF1, KCNN3, KCTD5, KCTD9, KDM3A, KDM6B, KDSR, KHSRP, KIAA0040, KIAA0513, KIAA0930, KIAA1191, KIF13A, KIF1B, KIF5B, KITLG, KLC1, KLF10, KLF11, KLF13, KLF16, KLF2, KLF3, KLF4, KLF5, KLF6, KLF9, KLHDC2, KLHL15, KLHL21, KLHL24, KMT2C, KMT2E, KPNA2, KPNA4, KREMEN1, KRT13, KRT14, KRT15, KRT16, KRT17, KRT24, KRT5, KRT6A, KRT7, KTN1, LACTB, LAMA2, LAMB2, LAMB3, LAMC1, LAMP1, LAMP2, LAMTOR4, LARP6, LASP1, LATS2, LDAF1, LDHA, LEPR, LEPROT, LGALS3, LGALS3BP, LGALSL, LGMN, LHFPL6, LIMA1, LITAF, LMBR1L, LMBRD1, LMF2, LMNA, LMO3, LMO4, LONRF3, LOXL1, LPAR1, LPIN1, LRIF1, LRP1, LRP10, LRPAP1, LRRC8A, LRRN4CL, LSP1, LTBP1, LTBP2, LTBP3, LTBP4, LTBR, LTF, LUC7L, LUM, LUZP1, LYZ, MAF1, MAFB, MAFF, MAFG, MAFK, MAMDC2, MAN1A1, MAN1B1, MAN1C1, MAN2B2, MANBA, MAOA, MAP1LC3A, MAP1LC3B, MAP2K3, MAP3K3, MAP3K5, MAP3K6, MAP3K8, MAP7D1, MAPK10, MAPK14, MAPK3, MAPKAP1, MAPKAPK2, MAPRE1, MARCHF3, MARCHF5, MAT2A, MATN2, MAX, MBNL2, MCL1, MCOLN1, MCRIP1, MCUB, MED13, MED13L, MED19, MED26, MED29, MEDAG, MEF2A, MEF2D, MEPCE, MESD, METAP2, METRNL, MEX3B, MEX3C, MFAP4, MFAP5, MFGE8, MFSD1, MGAT1, MGMT, MGP, MGST1, MICA, MID1IP1, MIDN, MIGA1, MITF, MKNK1, MKNK2, MLLT6, MLXIPL, MMD, MMP14, MMP19, MMP2, MOB3B, MOXD1, MPC1, MPC2, MPG, MPHOSPH8, MPST, MPZL1, MR1, MRC2, MRFAP1, MRTFA, MSC, MSN, MT-ATP6, MT-ATP8, MT-CO1, MT-CO3, MT-CYB, MT-ND1, MT-ND2, MT-ND3, MT-ND4, MT1A, MT1X, MT2A, MTARC2, MTCH1, MTDH, MTHFD2, MTMR14, MTRFR, MUC5B, MVP, MXD1, MXI1, MXRA5, MXRA7, MXRA8, MYADM, MYC, MYCBP2, MYH9, MYLIP, MYO1C, MYO6, MYO9A, MYOC, N4BP2L1, NAA50, NAAA, NABP1, NAF1, NAGLU, NAMPT, NANS, NASP, NAV1, NBL1, NCKAP1, NCKAP5L, NCOA1, NCOA7, NCOR2, NDEL1, NDFIP1, NDN, NDNF, NDRG1, NDRG2, NDUFV1, NECTIN2, NEDD9, NEGR1, NEK1, NET1, NEU1, NEXN, NFATC2, NFATC4, NFE2L2, NFIA, NFIC, NFIL3, NFIX, NFKBIA, NFKBIB, NFKBIE, NFKBIL1, NFKBIZ, NIBAN1, NID1, NIPAL2, NKX3-1, NKX6-1, NLGN1, NMB, NME3, NMRK1, NMT1, NNMT, NOLC1, NOP16, NOP53, NOP56, NOP58, NOVA1, NPC2, NPDC1, NPEPPS, NPHP3, NPR1, NR1H2, NR2F1, NR2F2, NR4A1, NR4A2, NR4A3, NRBF2, NT5C, NT5E, NTAN1, NTM, NTN1, NTN4, NUCB1, NUCLEOLIN, NUDT4, NUFIP2, NUMA1, NUMBL, NUP153, NUPR1, NXF1, NXPH3, NXT1, OAF, OAT, OAZ1, OGFOD3, OLFML1, OLFML2A, OLFML3, OMD, OMG, OPTN, ORAI3, OS9, OSBPL9, OSER1, OSR2, OTUD1, OXA1L, P2RX2, P3H3, P4HA2, P4HB, PABPC1, PABPC4, PAF1, PALM, PAM, PAMR1, PAPSS2, PARD3, PARP6, PARVA, PARVB, PBX1, PBX3, PBXIP1, PCBP1, PCBP2, PCDH17, PCDH9, PCF11, PCGF1, PCNX2, PCOLCE, PCOLCE2, PCSK6, PCYOX1, PDCD6IP, PDE4A, PDGFRA, PDGFRB, PDK4, PDLIM1, PDLIM3, PDPN, PDZRN3, PDZRN4, PEA15, PEBP1, PELI1, PEPD, PER1, PER2, PERP, PFKFB3, PGD, PGF, PGLS, PGM2L1, PGRMC1, PGRMC2, PHF1, PHF10, PHF13, PHF19, PHF20, PHGDH, PHLDA1, PHLDA2, PHLDB1, PHYH, PHYHD1, PHYKPL, PI16, PI4K2A, PICALM, PID1, PIGR, PIGT, PIH1D1, PIK3IP1, PIK3R1, PIM1, PIM3, PINK1, PIR, PITHD1, PITX1, PKD1, PLA2G2A, PLAAT3, PLAAT4, PLAC9, PLAUR, PLBD1, PLBD2, PLD3, PLEC, PLEKHA2, PLEKHA5, PLEKHM2, PLEKHO2, PLIN2, PLIN3, PLK3, PLP2, PLPP1, PLPP3, PLSCR1, PLSCR4, PLTP, PLXDC1, PLXDC2, PMM1, PMP22, PNP, PNPLA2, PNPLA8, PNRC1, PNRC2, PODN, POLG2, POLR2A, PPIF, PPL, PPM1B, PPM1D, PPM1K, PPP1CC, PPP1R10, PPP1R15A, PPP1R15B, PPP1R18, PPP1R1B, PPP2CA, PPP2CB, PPP2R2A, PPP3CA, PPRC1, PPTC7, PRCC, PRCP, PRDM2, PRDX1, PRDX5, PRELP, PREX2, PRH1, PRH2, PRKAR2B, PRKCSH, PRNP, PROCR, PROS1, PRPF38B, PRR4, PRRC2A, PRRC2C, PRSS23, PRXL2C, PSAP, PSMB4, PSMB8, PSMB9, PSMC5, PSMD3, PSME1, PSMF1, PTBP1, PTEN, PTGDS, PTGER4, PTGES, PTGIS, PTGS2, PTHLH, PTMA, PTPN12, PTPRA, PTPRN2, PXDC1, PXK, PXN, PYCARD, PYGB, QKI, QSOX1, RAB1A, RAB1B, RAB21, RAB29, RAB32, RAB34, RAB35, RAB4A, RAB5A, RAB7A, RAB8B, RABAC1, RAI2, RALBP1, RAMP2, RANBP9, RAP1A, RAP2B, RARRES2, RASD1, RASL11A, RASSF4, RB1CC1, RBBP6, RBCK1, RBL2, RBM17, RBM22, RBM25, RBM39, RBM42, RBMS1, RBPMS, RCAN1, RCAN2, RCN3, RDH10, RECK, REEP5, RERG, RETREG2, REV3L, REX1BD, REXO2, RFTN1, RGCC, RGS1, RGS10, RGS2, RGS22, RHEB, RHOA, RHOB, RHOBTB3, RHOJ, RILPL2, RIOK3, RIPK1, RIPOR3, RNASEH2C, RNASET2, RND1, RND3, RNF10, RNF103, RNF11, RNF114, RNF122, RNF13, RNF130, RNF138, RNF139, RNF146, RNF187, RNF19B, RNF212, RNF217, RNF44, RNH1, ROBO3, RORA, RPL22L1, RPS4Y1, RPS6KA2, RPS6KA3, RRAD, RRAGC, RRAS, RRBP1, RSBN1, RSF1, RSPO3, RSRC2, RSRP1, RTF1, RTN3, RTN4, RUNX1, RYBP, S100A10, S100A13, S100A14, S100A2, S100A4, S100A6, SAFB2, SAMD4B, SAMD8, SAMHD1, SAP18, SASH1, SAT1, SATB1, SAV1, SBDS, SCAF11, SCAND1, SCARA5, SCARB2, SCGB3A1, SCN7A, SCPEP1, SCRN2, SCUBE1, SCYL1, SDC2, SDC4, SDCBP, SDF4, SDK1, SEC22C, SEC63, SECISBP2L, SELENOK, SELENOM, SELENOP, SELENOS, SELENOW, SEMA3B, SEMA3C, SEMA3E, SEMA4C, SEPTIN1, SEPTIN8, SERGEF, SERINC3, SERP1, SERPINA3, SERPINB1, SERPINB5, SERPINE1, SERPINE2, SERPINF1, SERPING1, SERTAD1, SERTAD2, SERTAD3, SESN1, SESN2, SESTD1, SETBP1, SETD7, SF1, SF3A1, SF3B2, SFN, SFPQ, SFRP1, SFRP2, SFXN3, SGCA, SGCD, SGCG, SGK1, SH3BGRL3, SH3BP5, SH3D19, SH3GL1, SH3GLB2, SH3KBP1, SH3PXD2B, SHFL, SHISA3, SHISA5, SIAH1, SIGIRR, SIN3A, SIRPA, SIRT1, SKI, SKIL, SLC12A2, SLC16A1, SLC16A4, SLC19A2, SLC1A5, SLC20A1, SLC25A25, SLC25A28, SLC25A3, SLC25A33, SLC25A38, SLC25A44, SLC25A5, SLC29A1, SLC2A3, SLC30A1, SLC35D2, SLC35E2B, SLC37A3, SLC38A10, SLC38A2, SLC39A1, SLC39A14, SLC3A2, SLC43A1, SLC4A7, SLC66A3, SLC75A1, SLC7A8, SLC9A1, SLC9A9, SLC9B2, SLCO3A1, SLFN11, SLIT3, SLK, SLPI, SLTM, SMAD7, SMARCA2, SMARCA5, SMARCD2, SMIM14, SMIM19, SMIM3, SMPD1, SMPDL3A, SMURF1, SMURF2, SNAP29, SNED1, SNIP1, SNRPB, SNRPN, SNTB2, SNX18, SNX21, SNX9, SOCS1, SOCS3, SOD1, SOD2, SOD3, SORBS3, SOX15, SOX9, SP100, SPARCL1, SPATA20, SPATA6, SPG21, SPHK1, SPON1, SPON2, SPOP, SPPL2A, SPRYD3, SPSB1, SPTBN1, SPTY2D1, SQOR, SQSTM1, SREBF2, SRF, SRGAP1, SRGN, SRPRA, SRPX, SRPX2, SRRM1, SRRM2, SRSF11, SRSF2, SRSF3, SRSF5, SRSF6, SRSF8, SSC5D, SSH2, SSH3, SSPN, ST3GAL1, ST3GAL4, STARD3, STARD5, STAT3, STAT6, STAU1, STIM1, STING1, STIP1, STK17A, STK24, STMN3, STOM, STON2, STX4, SUGT1, SULF1, SULT1A1, SUMF1, SUMO3, SUN2, SVEP1, SWAP70, SYNE1, SYNPO2, SYS1, SYTL4, TACC1, TACSTD2, TAF13, TAF1D, TAF3, TAGLN2, TAMALIN, TAPBP, TAX1BP3, TBC1D12, TBC1D15, TBC1D17, TBPL1, TCEA3, TCEAL7, TCF21, TCF25, TCN1, TCN2, TCP1, TCTN1, TENT4B, TENT5A, TENT5C, TERF2IP, TES, TEX264, TFE3, TFF3, TFPI, TGFBR3, TGIF1, TGOLN2, THBD, THBS1, THBS3, THOC6, THY1, TIFA, TIMP1, TIMP2, TIMP3, TIPARP, TIPE3, TKT, TLE3, TLE4, TLE5, TLNRD1, TMBIM1, TMED3, TMED5, TMEM100, TMEM108, TMEM109, TMEM120A, TMEM123, TMEM131L, TMEM140, TMEM165, TMEM176A, TMEM176B, TMEM192, TMEM217, TMEM222, TMEM248, TMEM255A, TMEM35A, TMEM43, TMEM47, TMEM59, TMEM59L, TMEM70, TMEM87A, TMEM91, TMT1A, TNFAIP2, TNFAIP6, TNFRSF10B, TNFRSF10D, TNFRSF12A, TNFRSF14, TNFRSF1A, TNFRSF21, TNFSF10, TNFSF12, TNFSF13B, TNFSF9, TNIP1, TNRC6A, TNRC6B, TNRC6C, TNS2, TNXB, TOB1, TOB2, TOM1, TOP1, TOPORS, TOR1AIP1, TOX2, TOX4, TP53BP2, TP53INP2, TPCN1, TPGS2, TPP1, TPPP3, TPR, TPRG1L, TPSB2, TPST1, TPT1, TRA2B, TRADD, TRIB1, TRIM22, TRIM25, TRIM28, TRIM29, TRIM8, TRIOBP, TRIP10, TRIP6, TSC22D1, TSC22D2, TSC22D3, TSPAN31, TSPAN4, TSPO, TSPYL2, TSR3, TTC28, TUBA1A, TUBA1C, TUBA4A, TUBB2A, TUBB4B, TUBB6, TUFT1, TULP3, TWIST1, TWSG1, TXLNG, TXNDC15, TXNIP, UACA, UAP1, UBA1, UBA7, UBAC2, UBALD2, UBAP1, UBB, UBC, UBE2A, UBE2B, UBE2D1, UBE2D2, UBE2D3, UBE2H, UBL3, UBQLN1, UBR1, UBR5, UBXN1, UBXN4, UCHL1, UGDH, UGP2, USP38, USP53, USP7, UST, VAMP2, VAMP5, VAPA, VASH2, VASN, VAT1, VCP, VEGFA, VEGFB, VEGFD, VIM, VIT, VKORC1, VMP1, VPS28, VPS51, VSIR, VWA5A, WAC, WASF2, WASL, WBP1L, WBP2, WDR13, WDR26, WDR45, WDR82, WEE1, WFDC2, WIPI2, WLS, WNT2B, WSB1, WTAP, WWP1, XAF1, XBP1, XPNPEP1, XPNPEP2, YBX3, YPEL2, YPEL3, YPEL4, YPEL5, YTHDC1, YTHDF2, YWHAG, YWHAQ, YY1, YY1AP1, ZBTB10, ZBTB16, ZBTB2, ZBTB20, ZBTB21, ZBTB35, ZBTB4, ZBTB43, ZBTB7A, ZC3H12A, ZC3H6, ZC3HAV1, ZCCHC10, ZDHHC7, ZFAND2A, ZFAND5, ZFHX3, ZFP36, ZFP36L1, ZFP36L2, ZFPM2, ZG16B, ZHX3, ZMAT3, ZMYM5, ZNF106, ZNF335, ZNF358, ZNF385A, ZNF394, ZNF423, ZNF503, ZNF593, ZNF622, ZNF703, ZRANB1, ZSWIM6, ZSWIM8, ZYX

Column: lnac037_suppl_Supplementary_Table_S3.xlsx-scMarker-Fibroblast_FABP1_high
Genes (1905): A1CF, AADAC, ABAT, ABCC6, ABHD11, ABHD6, ABRACL, ACAA1, ACAA2, ACE2, ACOT13, ACP1, ACP2, ACP5, ACSL5, ACSS1, ACTA2, ACTB, ACTG1, ACTG2, ACTL6A, ACTN4, ACY3, ACYP1, ADAM28, ADAMDEC1, ADGRG7, ADH5, ADSL, AFG3L2, AFP, AGMAT, AGPAT2, AGR2, AGR3, AGT, AHCY, AIFM1, AIG1, AIMP1, AIMP2, AK2, AK6, AKAP7, AKR1A1, AKR7A2, ALDH18A1, ALDH1A1, ALDH1B1, ALDH7A1, ALDOB, ALDOC, ALG3, ALG5, ALKBH7, AMHR2, AMN, ANAPC10, ANAPC11, ANAPC13, ANAPC15, ANGPTL3, ANK3, ANKRD40CL, ANKS4B, ANLN, ANO9, ANP32A, ANP32B, ANP32E, ANPEP, ANXA13, ANXA3, ANXA4, AOC1, AOPEP, AP1M2, AP1S1, AP2S1, APELA, APEX1, APOA1, APOA2, APOA4, APOB, APOBEC1, APOC3, APOH, APOM, APOO, AQP3, ARF5, ARHGAP11A, ARHGAP15, ARHGEF39, ARID3A, ARL4A, ARL6IP1, ARLN, ARPC2, ARPC3, ARSL, ASAH1, ASF1A, ASF1B, ASGR1, ASL, ASPM, ASS1, ATF7IP2, ATIC, ATOX1, ATP1B1, ATP5F1A, ATP5F1B, ATP5F1C, ATP5F1E, ATP5IF1, ATP5MC1, ATP5MC2, ATP5MC3, ATP5ME, ATP5MF, ATP5MG, ATP5MJ, ATP5MK, ATP5PB, ATP5PD, ATP5PF, ATP5PO, ATP6V1F, ATP6V1G1, ATP8B1, AUP1, AURKA, AURKAIP1, AURKB, B3GALT5, B3GNT5, BABAM1, BAIAP2L2, BANF1, BAX, BCAP31, BCL2L14, BDH1, BDH2, BET1, BEX1, BEX2, BEX3, BEX4, BFAR, BIRC5, BKGD, BLOC1S1, BLOC1S5, BLVRB, BMP2K, BMP4, BMP5, BNIP3, BOLA3, BORA, BPHL, BPNT1, BRCC3, BRD8, BRK1, BSG, BTF3, BTNL3, BTNL8, BUB1, BUB1B, BUB3, BZW2, C14orf119, C19orf33, C19orf53, C1D, C1orf115, C1orf116, C1orf210, C1orf52, C21orf58, C2orf72, C6, C6orf141, C6orf52, CA2, CACYBP, CALM1, CALM2, CALM3, CALML4, CAMTA1, CAPN12, CASK, CASP6, CBLC, CBR1, CBX1, CBX3, CBX5, CCAR1, CCDC12, CCDC167, CCDC28B, CCDC34, CCDC68, CCL15, CCL25, CCNA2, CCNB1, CCNB1IP1, CCNB2, CCNC, CCNG1, CCNG2, CCNL2, CCS, CCT3, CCT5, CCT6A, CCT7, CCT8, CD24, CD2AP, CD52, CDC123, CDC20, CDC25C, CDC42EP5, CDC50B, CDC7, CDCA3, CDCA4, CDCA7, CDCA8, CDH1, CDH13, CDH17, CDHR2, CDHR5, CDK1, CDK10, CDK4, CDK5, CDKN1B, CDKN3, CDS1, CDX1, CDX2, CEBPA, CEBPG, CEBPZOS, CEL, CENPF, CENPH, CENPK, CENPM, CENPN, CENPU, CENPW, CEP43, CEP57, CERS4, CES2, CETN3, CFAP20, CFAP298, CFAP68, CFDP1, CFL1, CFTR, CGN, CH25H, CHCHD1, CHCHD10, CHCHD2, CHCHD3, CHCHD7, CHEK1, CHGA, CHKA, CHMP4C, CHP2, CHPT1, CHST13, CHTOP, CIAO2A, CIAO2B, CIAPIN1, CIB2, CIBAR1, CIDEB, CISD1, CISD2, CISD3, CISH, CKAP2, CKAP2L, CKAP5, CKB, CKS1B, CKS2, CLCA1, CLDN2, CLDN3, CLDN4, CLDN6, CLDN7, CLIC1, CLK1, CLK4, CLNS1A, CLRN3, CLTA, CMAS, CMC1, CMC2, CNDP2, CNFN, CNIH4, CNKSR1, CNOT7, CNPY2, CNPY3, CNRIP1, COA1, COA3, COA4, COA5, COA6, COA8, COIL, COL27A1, COL9A1, COMMD10, COMMD2, COMMD4, COMMD6, COMMD7, COMMD9, COMT, COPE, COPS4, COPS5, COPS6, COPS9, COPZ1, COQ5, CORO2A, COX17, COX20, COX4I1, COX5A, COX5B, COX6A1, COX6B1, COX6C, COX7A2, COX7A2L, COX7B, COX7C, COX8A, COXFA4, COXFA4L3, CPA2, CPS1, CPSF3, CPVL, CRADD, CREB3L3, CRMP1, CROT, CRYL1, CRYZ, CS, CSNK2B, CSTF3, CTSA, CTSC, CTSV, CUBN, CUTA, CWC15, CXADR, CXCL14, CXXC4, CYC1, CYP2C18, CYP2C9, CYP2W1, CYP3A5, CYRIB, DAB1, DACH1, DARS1, DBI, DCAF7, DCTD, DCTN3, DCTN6, DCTPP1, DDAH1, DDC, DDT, DDX1, DDX39A, DDX55, DECR1, DECR2, DEFA6, DEFB1, DEK, DENND10, DEPDC1, DEPDC1B, DEPDC7, DERA, DGAT1, DGAT2, DGUOK, DHFR, DHRS1, DHRS11, DHRS7, DLGAP5, DLL1, DMAC1, DMBT1, DMKN, DNAJB1, DNAJB4, DNAJC10, DNAJC15, DNAJC19, DNAJC8, DNAJC9, DNALI1, DNASE1, DNPH1, DPEP1, DPM2, DPP4, DPY30, DRAM2, DSG2, DSP, DTYMK, DUT, DYNC1I2, DYNC2I2, DYNLL1, DYNLRB1, DYNLT1, DYNLT2B, DYRK4, E2F3, EAPP, EBAG9, EBP, ECH1, ECHS1, ECI1, ECT2, EDF1, EDN1, EEF1A1, EEF1AKMT2, EEF1B2, EEF1E1, EFCAB11, EFNA1, EIF2B3, EIF3E, EIF3H, EIF3K, EIF4A2, EIF4E2, EIF4EBP1, EIF6, ELF3, ELOB, ELOVL7, EML4, ENC1, ENO1, ENOPH1, ENOSF1, ENPP7, ENSA, ENTPD5, ENY2, EPCAM, EPHX2, EPS8L2, EPS8L3, EPSTI1, ERAL1, ERBB3, EREG, ERGIC2, ERH, ERICH4, ERP27, ERP29, ESD, ESPN, ESRP1, ETFA, ETFB, ETFRF1, ETHE1, ETV1, EVA1A, EWSR1, EXD3, EXOSC8, EXOSC9, EZH2, F11R, F2R, F2RL1, FABP1, FABP2, FABP5, FABP6, FAH, FAHD1, FAM133B, FAM13A, FAM32A, FANCI, FANCL, FARSB, FAU, FBL, FBLIM1, FBP1, FBXO17, FBXO5, FCGBP, FCGRT, FDPS, FDX1, FEN1, FGB, FGFR3, FGFR4, FGG, FH, FIBIN, FIP1L1, FKBP3, FLRT3, FLVCR1, FMC1, FN3KRP, FNBP1L, FNDC1, FNTA, FOLH1, FOS, FOXA1, FOXF1, FOXF2, FOXM1, FOXP4, FRZB, FSAF1, FTL, FUCA2, FUNDC1, FUOM, FUS, FUT2, FXYD3, FXYD6, FZD5, GADD45GIP1, GALE, GALK1, GALM, GALNT3, GALNT7, GALT, GAPDH, GATB, GATM, GBA3, GCHFR, GCNT1, GDA, GDF15, GDI2, GDPD2, GEMIN6, GET3, GFER, GGCT, GGH, GINS2, GIPC2, GJB1, GK, GLB1, GLMP, GLOD4, GLRX, GLRX3, GLYCTK, GMFG, GMNN, GNA11, GNG2, GNG5, GNPAT, GNPDA1, GOLT1A, GOT1, GOT2, GPA33, GPC4, GPC6, GPD1, GPHRB, GPR160, GSE1, GSTA1, GSTA2, GSTA4, GSTK1, GSTM4, GSTO1, GSTO2, GSTP1, GSTZ1, GTF2E2, GTF2H5, GTF3C6, GTSE1, GUCA2A, GUCA2B, GUCY1A1, GUCY1B1, GUCY2C, GUK1, GUSB, H2AC6, H2AC8, H2AX, H2AZ1, H2AZ2, H2BC5, H2BC9, H3-3A, H4C11, H4C3, HACD3, HADH, HADHA, HADHB, HAPLN1, HAT1, HAUS1, HBA1, HBA2, HBG2, HDAC1, HDAC2, HDDC2, HDHD3, HDIP1, HEBP1, HELLS, HEPH, HES1, HHIP, HHLA2, HIC1, HIGD2A, HIKESHI, HINT1, HJURP, HMG20B, HMGA1, HMGA2, HMGB1, HMGB2, HMGB3, HMGCL, HMGCS1, HMGCS2, HMGN1, HMGN2, HMGN3, HMGN5, HMMR, HNF4A, HNF4G, HNMT, HNRNPA0, HNRNPA1, HNRNPA1L3, HNRNPA3, HNRNPC, HNRNPD, HNRNPDL, HNRNPK, HNRNPR, HOOK2, HOXB2, HOXB6, HOXB7, HOXC6, HPF1, HPGD, HPN, HPRT1, HPSE2, HSBP1, HSBP1L1, HSD17B10, HSD17B11, HSD17B14, HSD17B2, HSD17B8, HSDL2, HSPA1A, HSPD1, HSPE1, ICA1, ID1, ID3, IDH1, IDH2, IDH3B, IER3IP1, IFT25, IFT43, IFTAP, IGBP1, IGF2BP1, IGF2BP2, IGF2BP3, IGSF9, IL22RA1, IL2RG, ILF2, ILK, IMMP1L, IMMT, IMP3, IMPACT, INIP, INSC, IP6K2, IQGAP2, IRF6, ISCA2, ISL2, ISOC1, ISX, ITGAE, ITGB3BP, ITM2C, JAML, JPT1, JUP, KARS1, KCNJ13, KGD4, KHK, KIAA2013, KIF11, KIF12, KIF20A, KIF20B, KIF23, KIF2A, KIF2C, KIFC1, KLC4, KLF5, KLHDC2, KLHL13, KLHL23, KLK1, KNOP1, KNSTRN, KPNA2, KRABD1, KRT18, KRT20, KRT8, KRTCAP3, LACTB2, LAD1, LAMB3, LAMTOR1, LAMTOR2, LAMTOR5, LANCL2, LARP7, LBR, LCMT1, LCOR, LCT, LDHB, LEAP2, LEO1, LEPROTL1, LGALS1, LGALS2, LGALS3, LGALS4, LHPP, LIN52, LIPA, LLGL2, LMNB1, LMNB2, LMO7, LOXL2, LPAR4, LPGAT1, LRATD1, LRBA, LRR1, LRRC17, LRRC19, LRRC28, LRRC75A, LSM2, LSM3, LSM4, LSM5, LSM6, LSM7, LSM8, LTA4H, LTAP1, LTB, LYPLA1, LYPLA2, LYSET, LZIC, MAB21L2, MACC1, MACIR, MACROH2A1, MACROH2A2, MAD2L1, MAD2L1BP, MAD2L2, MAF, MAGED2, MAGEF1, MAGEH1, MAGOH, MAGOHB, MAL2, MALRD1, MAMDC4, MANF, MAOA, MAOB, MAP3K13, MAP7, MAPK13, MARVELD2, MARVELD3, MAT2B, MBIP, MCCC1, MCM2, MCM3, MCM4, MCM5, MCM6, MCM7, MCOLN3, MCTS1, MDH1, MDH2, MDK, MEA1, MED11, MED28, MED4, MED7, MELK, MEP1A, METAP1, METTL17, METTL23, MFAP1, MFAP2, MFF, MGAT4A, MGME1, MGST2, MGST3, MIA2, MICOS10, MICOS13, MIF, MIS18A, MISP, MITD1, MIX23, MKI67, MLLT11, MLN, MLXIPL, MMD, MND1, MNS1, MOB3B, MOGAT2, MOGAT3, MOV10, MOXD1, MPC2, MPHOSPH6, MPLKIP, MPST, MPZL2, MRFAP1L1, MROH8, MRPL1, MRPL13, MRPL14, MRPL15, MRPL16, MRPL17, MRPL18, MRPL19, MRPL2, MRPL20, MRPL21, MRPL22, MRPL23, MRPL27, MRPL3, MRPL34, MRPL35, MRPL37, MRPL39, MRPL40, MRPL42, MRPL43, MRPL45, MRPL46, MRPL47, MRPL48, MRPL50, MRPL51, MRPL52, MRPL55, MRPL57, MRPL58, MRPL9, MRPS11, MRPS14, MRPS15, MRPS16, MRPS18A, MRPS18B, MRPS18C, MRPS21, MRPS22, MRPS23, MRPS25, MRPS26, MRPS30, MRPS31, MRPS33, MRPS34, MRPS35, MRPS6, MRPS7, MRPS9, MRRF, MS4A8, MSH2, MSMO1, MST1, MT-ATP6, MT-ATP8, MT-CO1, MT-CO2, MT-CO3, MT-CYB, MT-ND1, MT-ND3, MT-ND4, MT1E, MT1F, MT1G, MT1H, MTCH2, MTERF3, MTERF4, MTF2, MTHFD1, MTHFS, MTIF2, MTIF3, MTRES1, MTTP, MTX2, MUC13, MUC17, MUC2, MUC3A, MYH14, MYL6, MYLK, MYO15B, MYO1A, MYO6, MYO7B, MZT1, MZT2A, NAA20, NABP2, NACA, NAE1, NAP1L4, NAPRT, NARS1, NASP, NAT2, NAXE, NBDY, NCAPD2, NCAPG, NCBP2AS2, NCOR1, NDC80, NDUFA1, NDUFA10, NDUFA11, NDUFA12, NDUFA2, NDUFA3, NDUFA5, NDUFA6, NDUFA8, NDUFA9, NDUFAB1, NDUFAF2, NDUFAF3, NDUFAF4, NDUFB1, NDUFB10, NDUFB11, NDUFB2, NDUFB3, NDUFB4, NDUFB5, NDUFB6, NDUFB8, NDUFB9, NDUFC1, NDUFC2, NDUFS2, NDUFS3, NDUFS4, NDUFS5, NDUFS6, NDUFS7, NDUFS8, NDUFV3, NEDD4L, NEDD8, NEK2, NELFE, NELL1, NEU1, NHERF1, NHP2, NICOL1, NIF3L1, NIPSNAP1, NIPSNAP3A, NIT2, NKAIN4, NKIRAS2, NKX2-3, NME4, NME7, NNAT, NOL4L, NOL7, NONO, NOP10, NPC1L1, NPC2, NPM1, NPM3, NPR3, NPY, NR0B2, NR1H3, NR1H4, NR5A2, NRDE2, NREP, NSA2, NSG1, NSL1, NSMCE2, NT5C3A, NTPCR, NUBP2, NUBPL, NUDCD2, NUDT1, NUDT14, NUDT16L1, NUDT21, NUDT5, NUDT6, NUDT9, NUF2, NUP35, NUP37, NUP42, NUSAP1, NUTF2, OARD1, OAS1, OAT, OAZ2, OCIAD1, OCIAD2, OGG1, OIP5, OLA1, OLFM3, ORC3, ORC5, ORC6, ORMDL1, OSGEP, OST4, OSTC, OTC, OTUB1, OVOL1, P2RX4, PA2G4, PAFAH1B3, PAG1, PAH, PAICS, PAK1, PANK1, PARK7, PARP2, PARP4, PAXX, PBDC1, PBK, PBLD, PCBD1, PCDH18, PCK1, PCK2, PCLAF, PCMT1, PCNA, PCSK1N, PDCD10, PDCD5, PDCD6, PDE1A, PDE3A, PDHA1, PDHB, PDIA4, PDIA6, PDLIM1, PDRG1, PDXDC1, PDZK1, PEBP1, PEPD, PERP, PET100, PFDN1, PFN1, PFN2, PGAP2, PGCKA1, PGK1, PGLS, PHB1, PHB2, PHF14, PHF5A, PHGDH, PHGR1, PHPT1, PIH1D1, PIMREG, PIN4, PIP5K1B, PIWIL2, PJA1, PKDCC, PKIB, PKP3, PLA2G12A, PLA2G12B, PLAC8, PLAGL2, PLD1, PLEKHG6, PLEKHJ1, PLGRKT, PLK1, PLLP, PLPP5, PLS1, PMF1, PMM1, PMPCB, PNCK, PNKD, PNLIP, PNN, PNPLA4, POF1B, POLB, POLDIP2, POLR1D, POLR2B, POLR2C, POLR2E, POLR2G, POLR2H, POLR2I, POLR2J, POLR2K, POLR3K, POMP, PON2, POP4, POP5, POP7, PPA2, PPCS, PPHLN1, PPIA, PPID, PPIE, PPIG, PPIH, PPIL1, PPP1CA, PPP1R14A, PPP1R16A, PPP1R3B, PPP1R3C, PPP2R3C, PPP4C, PRAP1, PRC1, PRDX2, PRDX3, PRELID1, PRELID2, PRKAR1B, PRKCSH, PRKCZ, PRKG2, PRLR, PRMT1, PRPF31, PRPF38A, PRPF38B, PRPSAP2, PRR11, PRR13, PRR15, PRR15L, PRSS1, PRSS2, PRSS3, PRSS8, PRTFDC1, PRXL2A, PSMA1, PSMA2, PSMA3, PSMA4, PSMA5, PSMA7, PSMB1, PSMB2, PSMB3, PSMB5, PSMB6, PSMB7, PSMC2, PSMC3, PSMC6, PSMD10, PSMD14, PSMD4, PSMD6, PSMD8, PSME1, PSME2, PSMG1, PSMG3, PSPH, PSRC1, PTCH1, PTGR1, PTMA, PTN, PTPRF, PTPRK, PTPRN2, PTRHD1, PTS, PTTG1, PUDP, PUF60, PYCARD, PYM1, PYURF, QDPR, QPRT, RAB11A, RAB11B, RAB11FIP1, RAB17, RAB1A, RAB25, RAB27B, RAB29, RAB3D, RAB3IP, RAB4A, RAB5C, RABGGTB, RACGAP1, RACK1, RAD17, RAD23A, RAD51AP1, RAE1, RALB, RALY, RAMP1, RAN, RANBP1, RARS2, RBBP7, RBIS, RBKS, RBM17, RBM47, RBM8A, RBMX, RBP1, RBP2, RBX1, RCN2, REC8, REEP6, REG4, RFC2, RFC3, RFC4, RFC5, RGN, RGS10, RGS2, RHNO1, RIC8B, RIDA, RIIAD1, RMDN1, RNASEH2A, RNASEH2B, RNF128, RNF141, RNF167, RNF181, RNF34, RNF5, RNF7, ROMO1, RP9, RPA2, RPA3, RPAIN, RPL10, RPL10A, RPL11, RPL12, RPL13, RPL13A, RPL14, RPL15, RPL18, RPL18A, RPL19, RPL21, RPL22, RPL22L1, RPL23, RPL23A, RPL24, RPL26, RPL26L1, RPL27, RPL27A, RPL28, RPL29, RPL3, RPL30, RPL31, RPL32, RPL34, RPL35, RPL35A, RPL36, RPL36A, RPL37, RPL37A, RPL38, RPL39, RPL41, RPL5, RPL6, RPL7, RPL7A, RPL8, RPL9, RPLP0, RPLP1, RPLP2, RPS10, RPS11, RPS12, RPS13, RPS14, RPS15, RPS15A, RPS16, RPS17, RPS18, RPS19, RPS2, RPS20, RPS21, RPS23, RPS24, RPS25, RPS26, RPS27, RPS27A, RPS28, RPS29, RPS3, RPS3A, RPS4X, RPS5, RPS6, RPS7, RPS8, RPS9, RPSA, RPUSD3, RRM1, RRM2, RSBN1L, RTCB, RTF1, RTKN2, RTRAF, S100A10, S100A14, SACK1D, SAE1, SAMD5, SAMM50, SAR1B, SAT2, SCCPDH, SCHIP1, SCML4, SCRN2, SCT, SDCBP2, SDF2L1, SDHA, SDHAF3, SDHB, SDHC, SDHD, SEC11C, SEC13, SEC61B, SELENOH, SELENOP, SELENOW, SEMA3A, SEMA4G, SEPTIN7, SERF2, SERINC2, SERPINA1, SERPINA4, SERPINB6, SF3B5, SF3B6, SFI1, SGO1, SH3RF2, SH3YL1, SHISA3, SI, SINHCAF, SIRAL2, SIVA1, SKA2, SKA3, SKP1, SKP2, SLC15A1, SLC16A10, SLC1A1, SLC25A1, SLC25A11, SLC25A3, SLC25A36, SLC25A39, SLC25A5, SLC25A6, SLC26A2, SLC26A3, SLC27A2, SLC2A2, SLC2A5, SLC35A3, SLC35B1, SLC35D2, SLC37A4, SLC38A6, SLC39A11, SLC39A4, SLC39A5, SLC3A1, SLC40A1, SLC44A3, SLC44A4, SLC46A3, SLC51A, SLC51B, SLC5A1, SLC5A12, SLC5A6, SLC5A9, SLC6A19, SLC6A20, SLC6A8, SLC7A7, SLC7A9, SLIRP, SLITRK6, SMAP1, SMARCA4, SMARCB1, SMC3, SMC4, SMCO4, SMDT1, SMIM1, SMIM10L1, SMIM15, SMIM20, SMIM22, SMIM24, SMIM26, SMIM30, SMIM31, SMIM8, SMLR1, SMUG1, SNAI2, SNAP23, SNAPIN, SNRNP35, SNRNP40, SNRPA, SNRPA1, SNRPB, SNRPB2, SNRPC, SNRPD1, SNRPD2, SNRPD3, SNRPE, SNRPF, SNRPG, SNU13, SNW1, SNX2, SNX3, SNX5, SNX6, SOAT2, SOWAHA, SOX4, SPAG16, SPAG5, SPAG7, SPANXN3, SPATS2, SPATS2L, SPC25, SPCS1, SPDL1, SPINK1, SPINT1, SPINT2, SPON2, SPTLC3, SRI, SRP14, SRP9, SRSF10, SRSF11, SRSF3, SS18L2, SSB, SSBP1, SSNA1, SSR2, SSRP1, SST, SSUH2, ST13, ST14, ST6GAL1, ST6GALNAC1, STAMBPL1, STARD10, STARD3NL, STMN1, STMN2, STMP1, STOML2, STX7, STXBP2, SUB1, SUCLG1, SUCLG2, SULT1B1, SULT1C2, SULT1E1, SULT2A1, SUMO1, SUMO2, SUPT3H, SUPT4H1, SVIP, SYK, SYNGR2, TAC3, TAF12, TATDN1, TBC1D7, TBCA, TBCB, TCEAL7, TCEAL8, TCEAL9, TCF21, TCIM, TDG, TDO2, TDP2, TECR, TEX30, TFDP2, TFEC, TFF3, TGFBI, THOC3, THOC6, THOC7, THRB, THYN1, TIA1, TIMCC, TIMM13, TIMM17B, TIMM21, TIMM22, TIMM8B, TIMM9, TINAG, TJP2, TK1, TKFC, TM2D3, TM4SF20, TM4SF4, TM4SF5, TM6SF2, TM9SF2, TMA7, TMC4, TMED4, TMEM106C, TMEM126A, TMEM126B, TMEM139, TMEM141, TMEM144, TMEM147, TMEM14B, TMEM176A, TMEM176B, TMEM18, TMEM192, TMEM216, TMEM218, TMEM220, TMEM223, TMEM236, TMEM242, TMEM253, TMEM254, TMEM256, TMEM258, TMEM37, TMEM38B, TMEM41A, TMEM45B, TMEM60, TMEM68, TMEM69, TMEM86B, TMEM92, TMEM97, TMEM98, TMIGD1, TMPO, TMPRSS2, TMPRSS4, TMSB10, TMSB15A, TMSB4X, TMT1B, TOM1L1, TOMM22, TOMM7, TOP2A, TOX, TPD52, TPGS2, TPI1, TPM1, TPMT, TPRKB, TPX2, TRAPPC1, TRAPPC2L, TRAPPC4, TRAPPC6A, TRIAP1, TRIM24, TRIP13, TRMT112, TROAP, TRUB2, TSFM, TSG101, TSLIG1, TSPAN12, TSPAN13, TSPAN3, TSPAN6, TSPAN8, TST, TSTD1, TTC1, TTC32, TTC38, TTK, TTR, TUBA1A, TUBA1B, TUBB, TUBG1, TUFM, TUSC3, TXN, TXN2, TXNDC17, TXNL1, TYMS, TYW5, TZMP1, UBA52, UBAC2, UBB, UBE2C, UBE2E1, UBE2E3, UBE2I, UBE2L3, UBE2T, UBE2V2, UBL5, UCHL5, UFC1, UFD1, UGT2A3, UGT2B17, UGT3A1, UGT8, UIMC1, UNC119, UNC5CL, UPF3A, UPF3B, UPK3A, UQCC2, UQCC3, UQCC6, UQCR10, UQCR11, UQCRB, UQCRC1, UQCRC2, UQCRFS1, UQCRH, UQCRQ, URAD, USH1C, UXT, VAMP8, VBP1, VDAC1, VDAC2, VDAC3, VIL1, VILL, VPS25, VPS28, VPS29, VPS35, VRK1, VTA1, VTN, WDR12, WDR18, WDR33, WDR83OS, XDH, XPNPEP1, XPNPEP2, XRCC1, XRCC5, XRCC6, XYLB, YAE1, YBEY, YWHAB, YWHAE, ZBED11, ZCCHC9, ZDHHC4, ZG16, ZMAT5, ZNF160, ZNF22, ZNF273, ZNF33B, ZNF415, ZNF428, ZNF511, ZNF711, ZNF814, ZNF827, ZNF91, ZNG1A, ZNHIT3, ZSWIM7, ZWILCH, ZWINT
